Source: Rummagene, which extracts columns of genes from supplementary tables. Genes are given as human symbols even where the study used another organism, and not in the table's order.

Genes (15): PKM, ASPH, TLR4, HK2, LDHA, YTHDC1, TAF15, IGF2BP2, YTHDF1, IGF2BP3, YTHDF3, IGF2BP1, THBS1, YTHDF2, YTHDC2
Column: 18_2025_Article_5673.nxml-Table_2-Indicator

Paper: PMC11993514
